Paper: PMC4317938
Source: Rummagene, which extracts columns of genes from supplementary tables. Genes are given as human symbols even where the study used another organism, and not in the table's order.

Column: cas0105-0297.nxml--Gene
Caption: Mix (Applied Biosystems, Warrington, UK) as described previously.7 Primers for PCR are shown in Table**2**  PCR primersDNMT1ReverseDNMT3ADNMT3Bp21BAX18S
Genes (5): BAX, DNMT1, DNMT3A, DNMT3B, TCEAL1
